Source: Rummagene, which extracts columns of genes from supplementary tables. Genes are given as human symbols even where the study used another organism, and not in the table's order.

Genes (5): BAG6, C6orf47, NDP, PC, PRB3
Column: mmc1.docx-0-Grade
Caption: Multimedia component 1

Paper: PMC6966321
